Paper: PMC2845551
Source: Rummagene, which extracts columns of genes from supplementary tables. Genes are given as human symbols even where the study used another organism, and not in the table's order.

Column: 1479-5876-8-10-S4.XLS-Foglio2-Additional_File_4_Differentially_expressed_genes_in_MxA-positive_xenografts_vs_Mxa-negative_xenografts
Caption: broad cut-off of significance (Student's T test p2 < 0.05) (Figure 2, additional file **4**)  Additional file 4Differentially expressed genes in MxA-positive xenografts vs Mxa-negative xenografts. List of 935 differentially expressed genes  Click here for file
Genes (752): ABCA1, ABCA3, ABCA5, ABCC1, ABCC6, ABCD1, ABCF1, ABHD11, ABHD5, ABR, ABRAXAS2, ABT1, ACAT2, ACE, ACOT2, ACOT8, ACTN4, ACTR1B, ACVR1, ADAMTSL4, ADCY7, ADCY9, ADGRF5, ADGRL1, ADO, AGA, AGTPBP1, AHI1, AIFM1, AKAP7, AKIP1, AKR1B1, ALDH2, ALDH3A1, ALDH4A1, ALDH7A1, ALDH9A1, ALPP, AMOTL2, ANAPC13, ANKMY2, ANKRD17, ANXA7, AP1B1, AP1G1, APC, APOL3, AQP1, ARAP1, ARHGEF12, ARMC8, ARMCX5, ARPC2, ARRB2, ASB1, ASB7, ATF5, ATG4B, ATG5, ATOH1, ATP10D, ATP5PF, ATP6V0E1, ATRX, AURKB, AUTS2, AVIL, BACE1, BACE2, BAG6, BAIAP2, BCCIP, BGN, BID, BLCAP, BLZF1, BMP1, BRAF, BRD9, BSG, BST2, BTN3A1, BTN3A3, BUB3, C1orf56, C3orf18, CA12, CAB39L, CAMK2G, CAND1, CANT1, CAPN11, CARMIL1, CASC3, CASP1, CBFB, CBR1, CCL24, CCNH, CCP110, CCRL2, CD302, CD58, CD74, CDH2, CDK12, CDK19, CEBPA, CELF2, CENPM, CEP43, CHD3, CHFR, CHST15, CKLF, CLCA2, CLCN3, CLDN17, CLDN18, CLDN3, CLDN4, CLDN7, CLDN9, CLPTM1, CNKSR1, CNOT9, CNPPD1, CNTNAP2, COL4A2, COMMD1, COPB1, COX4I1, COX7B, CP, CPQ, CPT1A, CREBZF, CRK, CRYBG2, CSNK1D, CSTF1, CSTF2T, CTDSP1, CTNNBIP1, CTSF, CTSO, CUL4A, CYB561, CYP2J2, CYP3A43, CYP4B1, CYTH2, DAD1, DAPP1, DCAF7, DCK, DCTD, DDC, DDR1, DDX27, DDX42, DDX50, DEDD, DESI2, DET1, DGKA, DHFR, DHX16, DHX34, DIMT1, DLC1, DLK1, DNAJB2, DNAJB5, DNMT3B, DNPEP, DOCK5, DOCK9, DSG3, DSP, DSTYK, DTX3, DYRK2, EDRF1, EEIG1, EFHC1, EIF3A, EIF4A1, EIF4E2, ELAPOR1, ELK1, ELOA, ELOVL5, EML2, ENOX2, EP400, EPHA1, EPN2, EPS15L1, EPS8L1, ERAL1, ERAP2, ERC1, ETFDH, EVPL, EWSR1, EZR, FAM171A1, FANCA, FARP1, FAS, FBXL4, FBXO21, FBXO22, FBXO5, FBXW4, FDFT1, FETUB, FGF12, FGF4, FKBP9, FLOT2, FOXN3, FPR1, FRK, FXYD2, FZD5, GAA, GALE, GALK2, GALNT10, GALNT14, GALNT7, GART, GATA4, GATD3, GCNT3, GGA1, GGA2, GGCX, GHITM, GK, GLRX3, GMEB2, GOLGA4, GOSR1, GPER1, GPLD1, GPR17, GPS1, GPSM2, GRSF1, GTF2F1, GTF2H2, GTF2I, H2AX, HAVCR1, HBS1L, HCFC1, HDAC2, HDAC5, HEG1, HERC4, HERC5, HERC6, HEXB, HIC2, HINFP, HIP1, HIPK2, HIVEP2, HLA-B, HLA-DRA, HLA-DRB1, HLA-DRB5, HLA-F, HMBS, HNRNPUL1, HOOK1, HOXA6, HOXA9, HOXB5, HOXB7, HPRT1, HPSE, HSD17B4, HSF2, HSPBP1, HTATIP2, HTR2B, HTR4, HYOU1, IDH2, IDS, IFI16, IFI44, IFI44L, IFI6, IFIH1, IFIT1, IFIT2, IFIT5, IFITM1, IFITM3, IFNA2, IFT27, IFT74, IGSF3, IL15, IL15RA, IL6ST, ILKAP, ILRUN, INHBC, INPP4A, INPP5A, INPP5B, IPO7, IQCE, IRF2, IRF9, ISCA1, ISG15, ITPR1, JARID2, JRKL, JUP, KAT6B, KATNA1, KCNH2, KCNN4, KDM2A, KDM4C, KDM6B, KIAA0513, KIAA0753, KIFC1, KIT, KLC1, KLF6, KLHL20, KLHL22, KLHL3, KLK11, KLRC4, KNG1, KRT18, KRT19, KRT7, KRT8, KYAT1, KYAT3, LAMA5, LAMP1, LAMP2, LAMP3, LARS1, LARS2, LHFPL2, LIG1, LMNA, LONRF3, LOXL1, LPXN, LRCH1, LRIG1, LRP3, LRRFIP1, LSM5, LYN, LYRM4, MACROH2A1, MAGED2, MAOB, MAP3K4, MAP7, MAPK13, MAPRE3, MARK2, MBOAT7, MCAT, MCCC2, MCF2L, MCM2, MCTP1, MCTS1, MDK, MGAT4A, MICALL1, MICU1, MITF, MLH3, MLXIP, MMP3, MNT, MORC2, MPEG1, MPZL1, MR1, MRPL34, MRPL35, MRPS27, MSH5, MSLN, MSX1, MTA1, MTAP, MTMR2, MTO1, MTSS1, MUC5AC, MVD, MX1, MYBL2, MYCBP, MYH14, MYO9B, NCAM1, NCBP3, NCF4, NDRG2, NDUFA1, NDUFS6, NEBL, NECAB3, NET1, NF2, NFE2L3, NFRKB, NIPBL, NIPSNAP1, NMT1, NOD1, NOSIP, NOTCH3, NPDC1, NPM1, NQO1, NUBP1, NUMA1, NUP50, NUP54, NXF2, OAS2, OAT, P3H2, P4HB, PADI2, PAFAH1B1, PAICS, PARG, PARP16, PARP3, PAX6, PBLD, PCBD1, PCDHGC3, PCIF1, PCMT1, PCSK5, PCTP, PDCD2, PDE10A, PDE4DIP, PDGFD, PDK3, PDLIM4, PELO, PEX10, PFDN6, PFKFB2, PGF, PGK1, PHF10, PHF20, PHIP, PHLDA1, PIGB, PIGC, PIGT, PIK3C3, PIK3R2, PIMREG, PKN2, PLAAT3, PLCB4, PLCH1, PLCXD1, PLPP3, PLPPR2, PLXNB3, PMP2, POLQ, POLR2J, POLR3G, POU2F1, PPAN, PPARA, PPARD, PPFIA4, PPIE, PPP1R15A, PPP1R7, PPP2R2A, PPP2R2D, PRAF2, PREP, PRKAG2, PRMT8, PRPF6, PRPF8, PRRC2C, PRRX1, PRSS3, PSD3, PSD4, PSMB1, PSMB8, PSMB9, PTBP1, PTCH1, PTGER2, PTK7, PTPN18, PTPRZ1, PVR, PWP1, QKI, QRSL1, RAB15, RAB21, RAB3GAP2, RABGAP1, RAC2, RACGAP1, RAE1, RALA, RARA, RBM26, RBM4, REC8, REEP1, REEP5, REG1B, REPS2, RETREG2, RFPL1, RFX5, RGL2, RHBDF1, RHOBTB2, RHOBTB3, RHOQ, RIOX2, RNF114, RNF123, RNF128, RNF24, RNF39, RPA1, RPL10, RPL22, RPL29, RPL31, RPL36A, RPN2, RPS2, RPS6KA2, RRAGB, RRAGD, RREB1, RRP7A, RTF2, RTP4, RUFY3, RXRB, RYBP, SAFB, SAP130, SAP30BP, SARDH, SASH1, SATL1, SCAP, SCGB2A1, SCML2, SCUBE2, SDHAF3, SEMA4A, SEPHS2, SF3A1, SFSWAP, SGCB, SGPL1, SGSH, SGSM2, SH2D3A, SH3BGRL3, SHISAL1, SIDT1, SKIC8, SKP1, SLC15A1, SLC22A3, SLC25A6, SLC2A8, SLC36A1, SLC67A1, SLCO2B1, SLF2, SMAD2, SMARCA2, SMARCE1, SNCA, SNRPC, SNX27, SOCS1, SORT1, SPAG11B, SPINK4, SPON1, SPON2, SPTAN1, SPTBN1, SPTSSA, SREBF2, SRP19, SRP72, SRRM1, SSBP2, SSH1, SSH3, SSX2, ST3GAL4, ST7L, STAM2, STARD8, STK17B, STK24, STN1, STRADA, SUCLG2, SUGP1, SULT1A1, SULT1A3, SULT1C2, SUN1, SUPT4H1, SUPT6H, SUZ12, SYT13, TAB2, TAF11, TASOR2, TAX1BP1, TAX1BP3, TBC1D8, TBCA, TBK1, TCF12, TCN1, TCTA, TEAD3, TFAP2A, TFAP2C, TFCP2, TGFBRAP1, TGIF2, THAP4, THBD, TIMM23, TIMP2, TIMP3, TK1, TK2, TLN2, TLR1, TLR2, TMC6, TMEM245, TMEM94, TMOD1, TNFAIP6, TNFRSF10C, TNFRSF1B, TNFSF10, TNFSF13, TNKS2, TNMD, TNPO1, TNS2, TOMM22, TOMM70, TONSL, TOR1A, TP53, TPD52L2, TRA2A, TRAF4, TRIB1, TRIM22, TRIM31, TRIM34, TRIM44, TRIP10, TRIT1, TRMT11, TRPV4, TSEN34, TSPAN2, TUBGCP2, UBE2E1, UBE2G2, UBE2L6, UGDH, UPF3A, UTP14A, VAMP4, VAV3, VCAM1, VPS26A, VPS4B, VRK3, VTN, WDR91, WNT11, XPA, XYLB, YBX2, YBX3, YWHAB, ZBTB14, ZBTB17, ZBTB18, ZBTB35, ZDHHC7, ZFP64, ZGPAT, ZKSCAN4, ZMYM1, ZNF142, ZNF180, ZNF202, ZNF226, ZNF24, ZNF345, ZNF451, ZNF460, ZRANB3, ZSCAN12, ZSCAN9, ZW10
